Paper: PMC7435197
Source: Rummagene, which extracts columns of genes from supplementary tables. Genes are given as human symbols even where the study used another organism, and not in the table's order.

Column: 41598_2020_70610_MOESM1_ESM.xlsx-Target_genes-AAED1
Caption: Supplementary Information 1
Genes (2360): USP35, VPS26A, TRA2A, PAXBP1, SSH2, SLC4A9, UTP3, ERCC5, SRSF1, UROD, KIFAP3, TDRD3, ALG9, NUB1, SPEF2, C1orf56, ZMAT2, DIP2A, PHTF1, MMACHC, BRD2, RNF207, CEP85L, BTN3A1, NUP188, SRGAP3, LYPLA2, CLDN12, ZNF644, LRRC58, MTR, YBX1, ZNF613, CHMP4B, EMC4, ZNF225, SMC4, PRPF38A, COX7A2, GALNT5, PCYOX1, RIMOC1, USF1, SELENOF, PINX1, OMA1, CCDC7, ITGA10, NUF2, LNP1, FZD1, OXCT1, NOL11, EXOC5, USP1, GLCCI1, SPPL2B, SLC2A12, TNFRSF10D, HNRNPH2, BUD31, TFDP2, APLF, GBF1, ZSCAN26, JMJD1C, PPM1B, MTREX, VPS35, ZYX, POLR3E, UNC50, MIS18A, FGFBP3, HS2ST1, SCOC, FSAF1, ANLN, CYREN, NR3C2, ECSIT, RBMX, MRPL22, REEP3, EFL1, FIGNL1, IFT74, CALCOCO2, ZNF764, SLC19A2, EIF3F, BABAM1, IFIT5, GHDC, PITPNB, ARFGEF1, TGFBR1, ARFIP2, APOOL, H1-2, PLCE1, TMEM254, ZNF284, TYW1B, ARSK, TNFRSF10B, ABHD17B, HEY2, POC1A, VPS50, M6PR, FAM120B, CEP76, DCP1B, STX18, TMTC3, SLC66A3, RPS12, UBE2D3, RALBP1, SREBF2, TRIP11, GALK2, MAGOHB, TOPORS, UBXN8, MSL3, GADD45GIP1, SMC3, NFX1, RUVBL1, IFT52, IRX3, POP4, ARHGEF11, BET1, PSMB7, CDC7, CREM, PIK3IP1, CREB3L2, TEX10, EWSR1, AKAP8, ATP11B, RELL1, HIF1A, PRKAR2B, CHCHD3, DIAPH2, MDFIC, TTLL7, PFDN5, GSTZ1, GRN, CD59, TSNAX, GOLGA3, SLFN5, CAVIN3, SLC60A2, TXNDC16, SCYL3, SPDL1, PRKN, PDK4, NEK7, WDR3, ADD1, ZNF134, ZNHIT3, IDI1, C6orf52, ODR4, CENPA, ZNF79, RPE, NDUFAF5, EIF2D, SHB, GRIPAP1, TPD52L2, NCOA6, MORF4L2, DAAM1, DCTN3, GNPNAT1, ERLIN2, ITGAV, MBOAT1, PGM3, DYNC2H1, YOD1, UBXN4, ZNF687, ACAD11, VMP1, ZNF253, BMP2K, RAI14, EIF3H, ACOT8, PABIR3, UTP6, INTS9, ZNF169, PWWP2A, CRADD, TESK2, CCDC66, OCIAD1, TIMM10B, FAN1, PGBD2, FIG4, SMG5, DYNLRB1, RNF111, RFC1, SGCE, TXLNG, PLK2, ARF1, ZNF286A, CNOT3, SNRPA1, ZNF37A, SYBU, MCEE, CNOT6L, TSFM, TTC33, RPS3A, ATP10D, CIP2A, SPATA17, PEX11B, MYBL1, SAXO2, RNFT1, IRAK4, PHGDH, NDUFB9, DPH2, LAMB1, FARP1, NSD1, RNF8, CARNMT1, TAF2, C4orf33, ALKBH2, MYNN, RAPGEF6, CUL7, SKIC3, TES, GOSR2, NDUFA1, CENPU, IPO8, AGK, NDC80, MIMS2, POLG2, HNRNPH1, LEO1, CTSC, RHEB, ENKUR, PCDHB14, PJA2, NCSTN, RNF5, CEBPZ, PDXP, SRP54, SLC25A24, PRPF38B, PROCR, EXO1, HSD17B11, EIF3B, USO1, ZKSCAN4, ANXA5, DDIT4, DUSP16, SLC35E3, KIAA1328, WDR48, NCAPD3, DRAM2, ALG10, SUCO, CENPF, NT5E, MOCS3, KBTBD2, SYDE2, HAT1, PRPF4, PRRC1, WDR81, TRMT1, ELK1, NMI, MRPS33, HELQ, TP53BP2, MET, LAMTOR1, SERINC1, AQR, HEBP1, MOSPD1, ZFYVE27, LSM8, LRR1, RHPN1, GTF2H1, DHFR2, SOX4, SHLD2, ZNF235, RPL24, NOP10, ACBD4, RBM19, KRCC1, OSBP, ADAM19, ZNF546, CEP97, AASDHPPT, LIMS1, CTTNBP2NL, CDKN2C, RNF146, MASTL, MED19, GOLPH3, ZDHHC5, SDF2, ATP5F1E, RIOK2, BZW2, ARHGEF5, KDM4C, SHPRH, MINDY3, SLC37A2, KCTD21, NUDT6, MRPL13, IK, MRPL50, TYW2, SNX16, TPP1, SOD1, EXPH5, RFX2, TBC1D10B, DIAPH3, PKD2L2, GPR37, PRDM10, IFT172, TBCCD1, VEGFC, GTF3C5, NDUFAF4, MRPL11, MED10, WDR53, TRIM34, LTV1, FIGN, PPP1R3B, PIGB, FOSB, UBAC2, SUZ12, DNM3, PCBP2, PRORP, RNF34, RAD52, HECA, ANO6, UBE2E3, WDR36, TOMM7, NKX3-1, STMP1, MAGI3, ZNF572, GTF2E2, PDCD4, SGPL1, ZFAND4, OSGIN2, BABAM2, EEF1A1, GMPPA, RABL3, SUPT16H, ZSCAN12, GTPBP1, LCN2, ZBTB35, BROX, PTRH2, SLC22A23, ZNF83, SMARCAL1, ZNF302, HRH1, CD47, RBKS, FBXO8, EIF2A, RUMY4, ZFX, ZNG1B, MAPK1IP1L, EGFLAM, PPP2R1A, ZNF823, RNF20, COXFA4, ARRDC4, MIGA2, SPICE1, ZNF335, SLC38A6, ARHGAP11A, STXBP3, PRMT1, ATP5MC3, PSMB4, SON, DDX50, DNAJB14, PYCR2, TPK1, ZSCAN2, TAF1A, NUBP1, UCHL3, RPL13, FBXW7, STRN3, TBC1D4, LRRC61, CEP290, POM121L2, GNB1L, ZNHIT6, FZD9, RNF121, BEND6, ABCA3, SUB1, RXFP4, CT45A5, DCUN1D1, APOL2, NT5C3A, TIFA, CYP4V2, POLR1B, EMSY, TM4SF1, INPP5A, DPH5, TIA1, TAF11, IFT56, IGF2BP3, ZNF837, NAPA, DHRS4L2, CAMK4, VIRMA, VPS26B, SRA1, NEMP2, ARPP19, SESN2, ZC3H8, CDKN2AIP, ZMYM6, WDFY3, NSUN6, MIER1, ZNF585A, ATM, RAD50, PAFAH2, MIMS1, PTTG1, FKBP7, ING4, SNAPC1, NDUFC2, RNF139, MYOF, ADGRG6, LCMT1, UBLCP1, SLC38A2, TCEA2, H3C14, CBR4, TMCO6, MRPL24, ZNF488, SCNN1A, FNDC3B, DNAJC13, ARL2BP, CPSF7, NEK1, UBP1, SLC35E2B, FMO4, CALD1, DCUN1D5, SOCS5, ZSCAN20, EGLN3, ZNF789, DDX18, MCUB, SFT2D2, TNFSF9, HNRNPA1, ZNF155, NOL7, SZRD1, SH3GLB1, GGPS1, PHF12, ANP32E, KNTC1, CBX5, SLC39A10, AP3S1, RNMT, NUDT12, ESR2, NETO2, IFT27, TTLL11, SLC17A5, PCGF6, FNBP4, C12orf60, DDX24, MED24, SCFD1, RPS9, PPID, TBPL1, EEIG2, GTF2H4, CD55, KANSL1, RMI1, MMUT, COA7, SNRPE, ABHD10, POT1, ZDHHC6, CDKL3, UNK, PPIF, MOV10, ZNF142, ELP2, ERG28, BCL9, SYNJ2BP, CSPP1, C3orf38, KCTD16, DMTF1, CEP162, DPH3, SLC11A2, CEP20, AFG2B, FAM32A, CIBAR1, ZNF641, SMG8, AFF4, RLF, ZC3H4, SBDS, FCHO1, PAQR3, PI3, AAK1, DMAC1, CPNE8, MXD1, WTAP, MTFP1, MRPS9, RBM12B, SRP72, NUP42, COL12A1, CDS2, COA5, KAT6A, MMP24, ZC2HC1C, KIF2A, LIMA1, IFT80, ZNF197, GPN1, COPS7A, THOC2, MTRR, AFG2A, ODF2L, PDLIM5, SLTM, LRP10, TICRR, GPATCH8, NOC3L, MLLT3, LRPPRC, ING1, ZNF493, ORC6, EIF3J, MED18, ACO2, DUS4L, MLLT10, RALA, C2CD3, RAP2A, FAM162A, AZI2, EIF2AK3, MORN2, RHBDD3, PHF14, LHPP, SLC25A25, SASS6, B3GALNT2, PRMT6, HYCC1, OSBPL2, NIBAN1, RPN2, THUMPD3, WASHC4, TMEM267, IFT20, SDHB, DNAJB9, WDCP, ETV6, SMYD5, GSTO2, TRIM24, INTS13, SDAD1, ZNF350, SLC39A9, HOMER1, MIX23, CPED1, MCTS1, DCAF10, MTFR2, KLF13, DCTD, PTGS2, TYW1, SENP7, TNFAIP8, SURF6, ZNF566, FUBP1, ZNF213, PRPS2, NUP205, NRDE2, PUM3, SELENOI, NUDT13, PHTF2, GINM1, IFRD1, SOS2, PCNX4, IGBP1, FAM174A, UCKL1, ANTXR2, TRIM52, MADD, MYL12A, CDK19, SUGT1, P4HA1, JUNB, CDC23, AIMP1, PEX1, GNG2, FYRD1, ORC1, UBE2Q1, SH3BP5L, SNRPG, AMOTL2, RNF145, NDUFAF7, ABCB8, MINK1, RBM15, ASB7, GTF2E1, SRI, CGGBP1, GART, MAP3K11, EYA3, SCN8A, NREP, HAX1, CDKN2A, POMT2, RSRC1, XPNPEP3, HMCN1, EIF5A2, NET1, LGALSL, MATCAP1, NUCB1, RTN4, COG5, CCNG2, MIB2, ZNF691, IKZF3, TMCO4, COPS2, DCP2, RPL9, PPP2R5C, IKBIP, RASGRP3, RECQL, ZNF462, RNF13, SND1, MDM4, PREPL, MTM1, FBXO48, GLS, DYNLT4, SUPT6H, ABCD2, ATP5PB, ARNT, EPS8, MTPAP, PYROXD1, CDK20, EIF4G2, TMED7-TICAM2, ZNF775, REL, ANKRD11, NDUFA2, BRIP1, REPIN1, PDCD5, METTL14, CCDC90B, SRRM1, ITSN1, FAF1, PPIA, PPARGC1A, SMARCAD1, VMA22, BTG1, CREB5, ATP5MG, NUDT15, DHCR24, RNF113A, SLK, ABHD8, YJU2B, KIAA1586, THEM4, FKBP15, TRIM41, POLR1F, PFKM, NEK9, COX17, ZNF562, ZBED3, ERCC4, BLCAP, LRRC41, MTARC1, C6orf118, TZMP1, NCR3LG1, ERCC3, ABRACL, SUPT3H, ZBED5, ATF6, ZBTB37, AXDND1, RNF150, DUSP10, DPM3, CLASP1, FYN, ZNF442, NME1, LOX, NPAT, NIPSNAP3B, MTAP, MARVELD2, H2BC3, IARS1, PGGT1B, RCBTB2, PEX12, POLR1E, ZNF615, SH2B3, NDUFS2, ERP44, PEG10, ULK4, LAMP2, LPXN, PAQR8, HNRNPC, TEX9, ELL, KDM3A, PALMD, MCC, FURIN, MRPS18C, TBCK, ZNF33B, UBE2B, USPL1, DISP1, FOCAD, NR2F1, CENPQ, HDAC11, PLA2G4A, TMED5, FAM204A, POLDIP3, EFCAB12, CYCS, TMEM192, POLR3K, SLC20A1, DPP8, TNPO2, LINS1, AURKA, PNPLA4, ARHGEF38, KDM4D, MCMBP, NT5C, PAPSS1, PHF5A, BTBD9, SMIM30, TNFAIP1, AIFM2, SLC25A46, SENP1, DNAJC16, GPR19, GFM1, SREK1, GDI2, ARL6, FOXA1, C1GALT1, AHCYL2, PIGF, SDHAF3, HMGN1, ZFP2, SF3B4, TSPYL1, TOR1AIP1, C1R, ABCD3, TAF1, RALB, KLHL11, CEPT1, MTRF1L, FBXO45, PTPRH, BPGM, CCNB2, MRPS21, GANC, OGA, NELFCD, RNPC3, PYGL, TBC1D15, ZNF510, DNAJC25-GNG10, ERLIN1, CDK1, SP1, ZRANB2, PPME1, TTC8, TRIM23, LIX1L, PKN2, TSLIG1, CDC27, HOXC5, EDRF1, AATF, PLPP5, TRMT10A, POU2F1, RPL34, NOM1, PFKFB2, TRA2B, LRP1B, ENGASE, INTS7, FAM185A, GLCE, ARV1, C1D, ACSL3, ZNF554, CIAO2A, CLCF1, ATP6V0E1, HOOK1, CA14, RAB29, CASD1, PHF20, HIGD1A, C4BPB, REEP5, PSMC6, FAM111B, ZNRF2, BLZF1, FBXO9, SNX27, PTGER4, RBM25, ABCB7, KIAA0586, SLC7A11, CNOT10, RAP2B, TMF1, TSG101, LURAP1L, MDH1B, GET1, TBC1D3, MTHFR, MED8, COX6C, OXNAD1, RAB11FIP1, ZSCAN31, STARD3NL, KIF11, FUNDC1, GOLIM4, ATG4C, DDX5, TMEM232, IFT140, CD274, RNF7, DDIAS, SLC25A6, MED21, ETV3, BCL2L13, SAMD9, ZSCAN16, SERBP1, ISCU, RCC1, TUBB4B, ADGRF3, PRR13, PGM1, HOXA5, VDAC3, WARS2, ABHD3, HNRNPA2B1, ERH, SH3BGR, ECHDC1, RPL35, RAB6A, PLSCR4, INO80, ARL1, MAP3K9, NSUN3, CLEC7A, DTX2, SCAF11, FEM1C, OS9, DNM2, NXT2, GNB2, RBM8A, DLD, PTPN1, MTHFS, MMGT1, BCAP29, PSMA3, HBP1, ENTPD7, SLC31A1, ARL14, GTPBP10, ZNF189, SELENOP, MID1, NUDCD2, RXYLT1, TPBG, NAA30, RFX5, LMNB1, MRPS30, RPF1, REST, DECR2, HGSNAT, TMEM167A, FAM168A, VGLL3, FRAS1, PAK1IP1, NADK2, RSL24D1, TLX3, RAB8B, KRR1, GATAD2B, BTBD7, JUP, DKK1, BAG2, SPATS2, ADAMTS6, PAIP2B, MITD1, NKTR, CCT2, RPS8, CCDC18, CAMKMT, HAUS3, TDP2, SLC7A2, IBTK, BHLHE40, DOLK, PRDX3, PCNP, ST3GAL5, HAUS4, H1-5, HNRNPU, ATPSCKMT, GPATCH2L, CAST, WIPF1, BOD1, CCNT2, RNF135, SUCLG2, BCAR3, AP1S2, LIPT2, ATP1A1, C9orf72, COX7B, OTULIN, RNF149, WDR5B, TXNL4B, GEN1, MED7, RAB3IP, SLC1A3, GLRX, ATG14, PPP1R12B, GTF2H5, UGCG, CDK6, TMEM165, PKP2, GRPR, ATXN7L1, KCNN3, PPFIBP2, POLR3GL, GORAB, RACGAP1, THADA, NFIB, SLC35B1, ISOC1, PSMD14, ARL17A, DIAPH1, H2AC25, IQGAP3, ACTR3, NAMPT, EEF1G, NAXE, WDR43, MEF2D, SUGCT, ZNF10, DHX33, KLF9, NEDD4L, IPO11, TMEM18, YIPF5, ATIC, ERGIC2, QTRT2, NR2C2, FBXO30, MTTP, ZMYND8, DEPDC1, FBXO38, EHBP1L1, CSTF1, AK9, ALCAM, GLUD1, ALX1, MAPK8IP3, NVL, ZNF227, IL10RA, ZFC3H1, NPR3, TRIO, SEC61B, CDC26, ZNF181, TMEM183A, NSRP1, SAP30L, LIAS, LRTOMT, KPNA7, BTAF1, PLAGL1, CD164, PRDX6, ACER3, EMC1, ZNF746, RIGI, RUMY1, WBP1L, GTPBP2, UTP25, NOP16, CENPL, SLU7, LMTK2, UBN2, CCNT1, PPIL4, ZFAND3, POLD3, RAD9B, NFYA, ALKBH5, MAP4K3, PTGFRN, LUC7L2, ID2, LEPROTL1, TSPAN12, TDRKH, AKAP10, TLE4, NDFIP1, NEDD9, RDH11, SLC25A40, SMNDC1, RALY, CNOT6, IFI6, SAAL1, CCDC121, TMEM106B, MTG1, EIF5, INSIG1, TYW3, SART3, DARS2, TRERF1, PGAP2, RPS13, TMEM102, ZNF726, EPM2A, RTL10, CNOT2, CTNND1, CRKL, TMEM9B, POGZ, HSPA9, SZT2, FAABTP, RPS6KA1, NIFK, SLC12A6, PRKAB2, GLA, DBF4, TMEM131, TOP2B, LMNTD1, SRFBP1, RABGGTB, TMCO1, NOMO2, PHB1, TOR1AIP2, ING3, AASDH, DECR1, DCAF1, DNAAF10, THAP9, LAMC1, SPTLC1, COQ8A, ARHGEF7, CLK2, CDIPT, PIK3CA, CLTC, HECTD3, PACRG, S100A10, G2E3, ZNF28, BPHL, RBM42, GRB14, MYO1D, PRMT2, CWC22, RBFOX2, KCNC3, AGPAT1, TEX30, H2AZ2, VAV3, NIT1, PTPN12, ARHGAP29, GADD45A, TXNDC12, SMC5, C9orf40, SCNM1, ANAPC1, ZNF219, ITGB1, E2F5, HLA-E, TEX12, TADA3, H2BC26, UGT8, GIN1, CCNB1IP1, POGLUT3, ZNF239, USP6NL, ZBTB22, AIFM1, EI24, WWTR1, CCNG1, SULT1A3, METTL4, LCORL, PPP2R1B, FRA10AC1, WDR77, NTN4, SEC24D, ZBED8, NSUN2, TMEM158, SUOX, TNRC6B, ATP5F1B, TAB2, RAB7A, NUCKS1, UBR2, NBN, NPAS4, MYL12B, NRAS, KCTD3, RPS6, LSM10, SNIP1, ZNF184, NDUFB5, ZNF280C, FBXL5, SYS1, BARD1, RPL21, DSE, H3C15, MID1IP1, CNEP1R1, VCPIP1, CBL, CARD19, PXMP2, PKIA, RPL6, MKLN1, PFDN6, NDUFV3, RASAL2, MAP3K7, RABL2B, PSMG2, PIBF1, ARL4A, PCMTD2, FBXL2, CDON, VCF1, SNRNP25, H2AC19, LONP2, ITFG1, CEP95, RHOB, TAMM41, TIGAR, RBM41, MRPS10, SF3B5, RPAP2, SCD, YKT6, POLE, SRBD1, HSP90B1, MTERF1, NECTIN3, PCDHA8, MAN1A2, POLE3, RFFL, SLPI, EBAG9, FPGT, SSBP1, CCDC174, CCNO, AP2B1, LPP, RB1, SEC61A1, UBA5, KIF14, RAB28, NIPBL, ARF4, FOXP2, IFT81, ZNF35, ZNF185, ZNF776, TRMT5, OSTC, EIF2AK4, FAM89B, DHX38, HNRNPL, ZNF821, ALG10B, GNPAT, MECOM, NSMCE2, GPATCH2, BBIP1, HMMR, ANGEL2, LDAH, WDR26, ZNF32, MTIF3, PLAG1, NBPF11, EFCAB5, DENND1B, SMG7, LYSMD1, WBP11, ITPR1, NHEJ1, HERC6, SETDB2, MTMR9, TMED7, PTGR2, BCAS2, TANC1, VAPA, TTC1, ITGB3BP, CWC15, CAND1, DCTN4, PHLDB2, PPM1D, XAB2, TBC1D3F, RSBN1, RPL11, PLS1, CACYBP, CTR9, RND1, ZNF397, PRP4K, CDT1, PPP1R10, BCL2L1, DZIP3, PHF10, DYNC2LI1, R3HDM1, SP2, ZC2HC1A, TMT1A, E2F6, COPZ1, FBXO4, CCDC43, RMDN2, ESF1, CBFA2T2, ABHD13, PSMA6, SDHAF2, TBC1D5, CASP7, SLC30A9, CCDC71L, H2AC20, TTC21B, COX8A, DEMA1, GUK1, KMT2D, TMEM260, MRPL34, KLF14, URB2, FAAH2, MCM3, TCF21, CRYZL1, DHX9, TIMM9, ARMCX5, SEPTIN9, FITM2, IFI35, DPM1, TP53RK, THAP1, RWDD2A, CCDC138, HERPUD1, NCK1, ARPC1A, XPO1, UPF3A, BCLAF1, ADNP, DIMT1, DCTN2, GSTA4, PUS3, SF1, CTNNAL1, WHAMM, ZNF140, NUMB, SYNJ1, APOL1, INTS12, TCP11L2, STRADA, SDR39U1, RALGAPB, ETNK1, SENP6, SYT11, COL26A1, ANKRD12, CDK5RAP3, VPS29, IREB2, GPR137C, SLC38A1, ZNF684, PCNA, UBE4A, STX16, FRYL, WASL, RAET1L, TSC1, UBAP2L, DCAF11, MRPL46, CALU, CCZ1, MED1, ZNF396, KMT2E, AP2A1, KIF24, GNG5, SMARCC2, MOSPD3, BUB1B, GRSF1, IVNS1ABP, CKS2, CEP55, ZNF700, PSMA4, EXTL2, RAMAC, GPSM2, CHCHD7, CHUK, C1orf174, ALG8, ATOSA, FGFR1OP2, ZBTB20, RAB11B, DNAI4, POLR2K, DENR, WDHD1, PFDN2, MPHOSPH10, HNRNPLL, BCL10, SHC1, COQ7, SAMTOR, DMRTA1, MRPS11, DHX57, TM2D3, CPM, COMMD10, SHQ1, SF3B6, SNX24, MAGT1, REEP6, ESCO2, ROR1, ZRANB3, TAF5L, PRKAA2, NAT10, MAPRE2, PMPCB, PIK3R2, STAT3, SNRK, DENND3, ZNF2, ERAL1, ARL13B, EFCAB7, ZNF222, CYB5R4, TTC13, IMMP2L, TOMM34, NR6A1, KLK8, CRIPT, ATF7, TBC1D8B, PCED1A, VAC14, PPP1R3D, STX6, ASB3, PLEKHA8, C9orf43, ZNF830, IFIT2, RBM28, UHMK1, FBXO5, LEPR, ZNF224, QRSL1, LRIF1, MATCAP2, USP53, SNX7, MRTO4, ZNF696, OSER1, GMNN, FAM151B, PKIB, HELLS, TPR, LZTR1, HFM1, SRD5A1, WBP1, RUSC2, UTP23, ATP6V1G1, MRPS18B, RPF2, NOTCH2, TEFM, DYRK2, CUEDC2, DNAJA3, AIDA, POLR2B, SRP9, SLC16A13, ZBED11, SLC16A6, MCU, VARS2, TRABD2A, SLC22A15, ANXA2R, DENND4A, SLC9A8, SEC22B, CUL4B, PSMA5, RGPD2, EIF2S2, PBK, EXOC4, LEKR1, TPGS2, LRIG2, USP33, SCCPDH, MMS22L, CKS1B, EXOSC7, RNF220, ZNF883, TNFAIP3, ALG2, MRNIP, MAML1, SIKE1, HMGN3, PRELID3B, STPG2, ACADM, PPP2R3C, EXT1, MON1B, DCUN1D3, GLE1, BAZ2B, CKMT1B, SCML1, SRP19, MRPL4, CLCN6, ZNF443, NUP98, HNRNPR, LRGUK, ANKRD50, ADSS2, PPCS, ZC3HC1, NOG, VPS16, H2BC21, GULP1, LRRIQ3, DNAJB11, TMCC3, KLF6, CRCP, B2M, NFE2L2, ZBTB10, HIGD2A, CBR1, GOLPH3L, MPZL2, ZFAND6, RIC8B, TMEM79, NME7, ZFHX3, TMCC2, MSANTD3, CENPE, CTBS, XRCC3, WNT7B, NUMA1, PDAP1, CFAP36, SFMBT2, UBE2V1, SEC31A, LIG4, TNPO3, C1QBP, DCLRE1A, GGCX, NFIA, ZNHIT1, VAT1, ZMYND12, GPHN, THAP2, NBEAL1, BTBD1, AFG1L, ALMS1, ADAT2, SIAH2, EMG1, PRIM2, FPGT-TNNI3K, AUNIP, MT2A, IMP4, LRRC59, BTF3L4, GARIN5A, NBR1, GPD2, TOMM70, MAGEF1, PEX2, CFAP70, GON4L, NUP54, POFUT3, TMED2, FRG1, LSM7, CHKA, TOR3A, SKAP2, H4C15, NNMT, TRIM5, NNT, FGFR1, SSMEM1, SCAMP5, ZNF292, MARCKS, CLASP2, ATAD1, CSDE1, FAM8A1, CEP44, ERLEC1, PRKACB, FTO, ARL6IP6, LYRM1, SC5D, SERP1, MAN2A1, RND3, ZNF503, RHOBTB2, TRMT11, TMX2, WDPCP, SNX14, KRT80, FAM111A, PLSCR1, RFK, SPC25, EIF3A, PNISR, SP140L, STX12, ABCA5, C9orf85, CRYZ, SLC39A6, RRAGA, TAF10, SLC30A6, RPS3, LCA5, IL20RB, PET100, NDUFA5, MRPL47, WDR55, IFNAR1, VWA5A, FADD, SUV39H2, NRXN3, SGO1, ADAMTS3, FEM1A, RTN4IP1, KLHL21, TMEM184A, ZZZ3, SLC7A5, EN2, NPTN, ZIC5, PPT1, RAB30, SEMA3C, RICTOR, VPS52, NHLRC2, CLHC1, CFLAR, DNAJC25, ANKMY2, FAM217B, ARID4A, RRAGC, SFR1, CUTC, PFDN1, SLC25A44, CCDC146, TRMT13, C2CD5, RSRC2, TBC1D31, TBL1X, CIMAP3, RPL37, C8orf82, PPP3R1, RBM23, PPP2R5A, CAPZB, HIBADH, DCAF6, FAM133B, PRDM7, YME1L1, HNRNPK, ASPM, SATB1, OARD1, METTL13, SH3TC2, SEPHS2, HSPA5, PACS1, NFU1, IKZF2, ZNF800, GDAP2, KANSL1L, IGF1R, NR1D2, SP110, MTMR11, DENND2C, GATB, VPS45, IL20, TENT5C, RPL23A, MRPS14, AP5Z1, C5orf34, LTO1, SARNP, ALDH9A1, MLXIP, MCL1, DPYD, TTL, DROSHA, SELENOK, CCDC163, DR1, IFIH1, FMNL2, MARCHF6, SLC30A1, PMAIP1, FUCA1, EIF3M, TXN, SH3RF2, RPS27L, USHBP1, POLR1A, LRRC23, DPH6, SMC6, RHOBTB3, BCL2L11, RABEP2, CENPK, ZBTB6, PLOD3, RAD23B, TPM1, VAMP1, TMSB4X, GLYCTK, AURKB, ARAP2, UPF1, WWP1, FKBP3, H3-3B, MOB3B, GRAMD2B, KANK1, LEMD2, YPEL5, PPP1R21, ZNF622, PNP, ODAD4, RPS18, GMCL1, MAD2L1BP, DNTTIP2, BTRC, GJB7, CHMP4C, CLCN7, BICD1, GPHRA, GOLGB1, TARS1, SAMD13, TRAF3IP2, CNOT4, ZNF337, AP5M1, ADAM23, MAPK15, ZNF300, CCDC112, SLC71A1, ZSWIM3, TIMMDC1, FER, SCP2, CCT6B, TMEM144, SOCS4, CYBRD1, STARD4, FNTA, DHX29, NUP107, UBE2D1, CEP57L1, IPO9, UMPS, MTF2, LETM1, HMBOX1, GLMN, MRPL30, RARB, METTL18, AKR1B1, POU6F1, DBT, MAT2A, NONO, ERCC6L2, ATP6V0A1, THNSL1, IFT22, ARPC4, PTCD3, ACOT13, SLC30A7, CBLL1, CEP164, SNAP47, ITGB8, MTBP, ATP6V0E2, JMJD4, VEPH1, EMC9, MTHFD1L, KIF20A, EGLN1, CCDC25, ZDHHC3, PSMB2, TCERG1, EOGT, SARAF, YWHAZ, TRIM56, CDC40, KMT5C, CREBRF, CAPZA2, LIFR, ZNF692, CCT5, PDE4DIP, TGIF1, SLC35B3, HSPA4L, DCAF16, KATNB1, PNPLA8, RBM48, ABL2, ST13, PDE12, GOPC, KLF4, TSC22D3, PPP1R15B, TCAIM, PERP, TMBIM4, RABL6, FAS, MTPN, CMC1, WDR46, SLC35D1, MSANTD4, OTULINL, GATAD1, HNRNPUL1, CHD2, DTL, NCAPG2, PPT2, ACER2, ACTA2, FMNL3, GOLT1B, TIGD4, WASHC3, INTS14, NR4A3, SSX2IP, MDH1, ANKRD34A, MRPL33, ZNF283, PANK1, NAV2, HDAC4, ZSWIM7, FASTKD1, SSR1, EMC10, CHAC2, FPGS, NR3C1, SHMT2, IWS1, RPS17, NGDN, NOA1, AMACR, RANBP6, ZFR, PBXIP1, SMN1, EED, TASOR, XRCC4, DAD1, TAX1BP1, TGFB1I1, HDAC7, CRLF3, FBXL17, LYSMD2, TRAPPC13, DDX39B, PNO1, NANP, PSIP1, ATAD3A, HSPA6, U2SURP, TFE3, LNPK, IRF9, RPRM, PLGRKT, MGAT5B, USP47, CARMIL1, ACIN1, HOXB13, CDK7, PPP2R2B, PRPF40A, NUDT7, ICE1, GBP2, RCOR3, DHX8, ICA1, S1PR1, MEIS2, TRIM37, TRIM33, PUS7L, MYO10, MPC2, BEST3, ARID4B, ANKRD42, TMEM248, RPGRIP1L, SLC35F2, SMIM14, MITF, IFI27L1, PLEKHG5, TMEM60, GSTCD, CFAP20, DNAL1, LRIG3, CCDC191, TLR5, NRIP1, RPS27A, BRD8, PHB2, ATG12, H4C5, RPRD2, GABBR1, UNC79, NARS2, H2BC18, GAS2L3, VTI1A, KLHL7, ZNF585B, THAP5, SHOC2, PIGS, TMEM243, SANBR, SLAMF7, TMEM216, TULP3, FUBP3, TMEM259, PPARG, PRCP, FASTKD2, BTBD10, PSMB5, EFNB2, ESS2, KPNA5, GAR1, CACFD1, KLF5, GET3, ATP1B3, ZNF112, IL7R, FAM135A, WDR70, CYP51A1, CDK12, LEPROT, PTPN4, RBBP4, PEX3, WASHC5, BBS10, PIK3C3, IFI30, INVS, SORBS2, SIK2, CAMK2D, TMEM87A, PPP3CB, TERF2, MRPL19, ARMC1, MIPOL1, UAP1, EXOC1, CSNK1A1, PTP4A1, PHKB, BBS9, SEC62, PRRC2C, UGGT2, SERAC1, CCDC186, ZFP91, TMEM41B, KDM3B, ASNS, SEPSECS, ATF7IP, CD68, NUDT2, EIF3E, LENG9, TTC19, KYAT3, VWDE, PAIP1, PEX19, STEAP2, CKAP4, MICOS10, NME1-NME2, MATR3, TMED4, TMEM64, THG1L, N4BP2L2, RAB5B, ORMDL2, ELOC, GLRX3, PAK1, VRK2, DTNBP1, ASF1A, NUP155, RPS6KA3, RBMXL1, COPA, ZNF322, PRCC, CEP41, MARCHF3, MBNL2, MAT2B, SQLE, STAM, MTMR12, RPS6KC1, IFT46, GPATCH4, TATDN1, H2AC21, BRAF, CEP120, KEAP1, RAP2C

Column: 41598_2020_70610_MOESM1_ESM.xlsx-Target_genes-ACIN1
Caption: Supplementary Information 1
Genes (73): LSM10, PPWD1, ZRANB2, RSRC1, SMNDC1, CWC15, SUPT6H, BCAS2, TXNL4B, PRP4K, HNRNPK, RBFOX2, CDC40, IWS1, SF3B4, PRPF38A, SRRM1, DDX39B, VIRMA, RBM28, HNRNPR, RBM8A, WBP11, FRG1, MBNL2, ESS2, SCAF11, HNRNPA2B1, XAB2, DDX5, SNRPE, PLRG1, HNRNPA1, SART3, LSM8, HNRNPH1, WTAP, DHX8, SF1, THOC2, PRPF4, CDK12, SF3B6, RBMX, SON, RALY, LSM7, HNRNPU, SRSF1, PRPF38B, PHF5A, SREK1, MTREX, SNRPA1, SF3B5, DHX38, NONO, RBM25, AQR, YBX1, PRPF40A, TRA2B, MAGOH, SNRPG, GEMIN6, TRA2A, SMN2, C1QBP, HNRNPC, SLU7, CWC22, SNRNP25, NSRP1

Column: 41598_2020_70610_MOESM1_ESM.xlsx-Target_genes-ABCB7
Caption: Supplementary Information 1
Genes (208): SLC25A44, ERAL1, SUOX, NNT, TSFM, NR3C1, UQCRH, MRPS33, VARS2, HIGD2A, MRPL22, ACSL3, XRCC3, RPS3, COX17, MRPL47, COX8A, NDUFB5, ATP5MG, LRPPRC, UQCRB, NDUFA1, MCL1, SLC25A6, PTCD3, SLC25A24, GLS, HAX1, COX15, LIPT2, OXCT1, COQ7, C14orf119, CDKN2A, PMAIP1, MRPL11, PYCR2, XPNPEP3, PTRH2, FASTKD3, FASTKD1, OMA1, VRK2, APOOL, MTIF3, VAMP1, MTG1, PFDN2, MRPS30, PRKN, PNPLA4, IMMP2L, MRPS18C, AKAP10, MPC2, MTFP1, SDHAF2, NADK2, RNF5, FPGS, MRPS9, DARS2, DNAJA3, TOMM7, GLYCTK, AGK, PET100, TCAIM, ARL2BP, GLUD1, NARS2, MTPAP, COA6, PRDX3, SLC25A40, CKMT1B, STMP1, SHMT2, GADD45GIP1, SUGCT, MRPL34, GPD2, BCL2L1, TOMM34, GFM1, MRPS14, ATP5PB, VAT1, SERAC1, DBT, MRPS18B, VDAC3, PRORP, TACO1, NDUFV3, HSPA9, COX6C, PHB2, COX7A2, RTN4IP1, NIT1, ACSM3, BCL2L13, SH3GLB1, GOLPH3, CBR4, TRMT5, TIMM9, MRPL33, ABHD10, NDUFA2, PDE12, MRPL4, MTHFD1L, DDIT4, CHCHD3, ATAD3A, NDUFS2, LYRM7, SOD1, THEM4, WARS2, NUDT6, POLG2, NFU1, NDUFAF4, PDK4, PMPCB, SLC25A46, YME1L1, BCS1L, MLXIP, COXFA4, SHC1, COX7B, TEFM, MRPL13, MRPL24, COA7, DGUOK, LIAS, SLC11A2, SSBP1, UQCRC2, SUCLG2, SCP2, ACOT13, WDR81, CCDC90B, PPIF, MRPS10, ERCC6L2, MCEE, BPHL, PHB1, MRPL50, NOA1, TDRKH, GK, MRPS21, CMC1, COX6B1, FASTKD2, MIMS1, TIMMDC1, TAMM41, CDS2, FAM162A, CYCS, TTC19, ACADM, AIFM2, MRPL19, AIFM1, AFG2A, MCU, DLD, QRSL1, TIMM10B, SDHB, MTO1, NDUFB9, ISCU, SLC25A25, DECR1, NDUFA5, GRSF1, FUNDC1, MTRF1L, HIBADH, MTFR2, MRPL46, CHCHD7, NDUFAF7, MMUT, LETM1, MRPL30, PPP2R2B, ABCB8, HIGD1A, CDK1, ACO2, ATP5MC3, BCL2L11, C1QBP, NDUFAF5, ATP5F1B, MRPS11
